Paper: PMC13760504
Source: Rummagene, which extracts columns of genes from supplementary tables. Genes are given as human symbols even where the study used another organism, and not in the table's order.

Column: v1.xml-Table_1-Target
Genes (5): CD19, TNC, CD248, FAP, CSPG4
